Paper: PMC3124591
Gene lists read by software from the paper's tables and supplementary files (Rummagene). Names were converted to human gene symbols, whatever the organism studied; row order is not kept.

Column: v1.xml-Table_2-Unnamed_0
Genes (10): MMP1 CHI3L1 MMP3 S100A8 OLFM4 REG1B REG1A DMBT1 SLC26A2 AQP8
